Paper: PMC11981630
Source: Rummagene, which extracts columns of genes from supplementary tables. Genes are given as human symbols even where the study used another organism, and not in the table's order.

Column: jciinsight-10-180309-s035.pdf-5-nce_m_Confir_Antigen_select_PD
Genes (12): CD27 ENTPD1 IL17A IL7R CD8A IL10 CXCR5 LAMP1 B3GAT1 KLRB1 NT5E IFNG

Column: jciinsight-10-180309-s035.pdf-6-IL21
Genes (11): CD38 IL2 TLR8 CD69 HAVCR2 TLR2 CXCR5 TNF CD8A TLR5 CD4
